Source: Rummagene, which extracts columns of genes from supplementary tables. Genes are given as human symbols even where the study used another organism, and not in the table's order.

Genes (330): FBXL16, PIAS2, USP24, AMFR, RNF130, FBXL6, BTRC, HERC2, USP22, FBXW8, USP9X, ZNRF4, TTC3, FBXO44, RNF19A, RNF11, UBE3C, FBXO38, UBE4A, STAMBP, UBA6, ASB8, RNF181, CUL9, COP1, USP19, FBXL15, USP38, OTUD7B, USP21, ARIH2, USP45, RNF167, CBLL1, UHRF2, RNF115, ASB16, RNF220, USP20, USP2, VHL, TRIM3, USP1, RNF216, BIRC2, TRIM32, RNF139, RNF103, TNFAIP3, RNF25, FBXL8, FBXW11, TRAF7, TRIM9, PJA2, USP13, HECW1, FBXL4, FBXO10, OTUB1, HACE1, USP39, ART1, FEM1B, OTUD3, FBXL3, G2E3, DTX1, RNF186, ASB10, FANCL, USP9Y, PIAS1, RNF6, MKRN1, PJA1, HUWE1, RNF34, RNF170, TRIM2, OTUD5, RNF125, FBXL14, ITCH, FBXW4, TRIM62, UBR4, FBXO36, CBL, FBXO11, NEURL2, RNF111, FBXO43, FBXW2, TRIM36, TRIM35, USP7, FBXO45, MGRN1, HERC3, MID1, XIAP, VCPIP1, SPSB3, PCGF3, ZNRF3, UBE3B, MUL1, USP26, RNF182, ZNRF1, OPTN, USP50, FBXO8, RC3H2, USP46, RNF144A, FBXO21, USP5, TRIM21, RNF152, TRIM28, ASB3, RNF19B, ASB1, UBR7, USP53, USP44, RNF38, FBXO3, RNF41, FBXO40, RNF141, TRIM39, USP48, LNX2, OTUD6A, FBXO41, UHRF1, USP49, CYLD, FBXO28, UBE2O, UCHL5, TRIM46, NEDD4L, RNF144B, FBXO6, RNF146, USP30, TRIP12, USP47, RBX1, ASB6, RAD18, UBR2, FBXO27, FBXO16, SHPRH, FZR1, HECTD2, MYLIP, HERC1, UBR1, FBXO31, ASB5, USP28, FBXL7, TRIM26, SH3RF2, USP12, RNF44, HECTD3, DTX3L, ZYG11A, CBLB, SMURF1, RNF13, ARIH1, WSB2, UCHL3, TRIM13, USP4, RNF24, HERC4, ATXN3, RNF32, FBXO34, RING1, RNF5, USP16, HECW2, RNF145, LRSAM1, RBCK1, TRAF6, NEDD4, RANBP2, FBXW7, USP51, RNF10, FBXO24, SYVN1, FBXO4, UBE3A, YOD1, TRIM38, PIAS3, TRIM23, HLTF, RNF128, USP3, RNF8, OTUD1, TRIM45, BRCC3, USP10, FBXO25, USP17L5, MYSM1, UBR3, RNF121, USPL1, ENC1, FBXL2, FBXO9, USP40, OTUB2, TRIM33, UBE4B, RNF149, RNF150, FBXO42, ASB18, RNF217, USP14, FBXO15, TRIM10, USP35, PEX10, USP15, MDM2, USP25, RNF2, RNF20, RNF39, OTUD6B, RBBP6, USP54, RNF123, TRIM68, TRIM17, RNF166, STAMBPL1, FBXO46, TRAIP, ASB4, MDM4, USP29, ASB11, WWP2, WWP1, ZNRF2, USP18, RNF26, FBXO22, SPOP, USP33, ASB13, ZYG11B, BMI1, OTUD7A, USP27X, WSB1, FBH1, RNF185, SPSB1, RNF114, PRKN, TRIM52, SKP2, RNF7, RNF14, TRIM6, TRIM54, FBXO7, MALT1, USP8, LNX1, RNF122, RCHY1, TRIM27, HECTD1, BIRC6, PRPF19, STUB1, DTX4, TRAF5, RLIM, FBXO32, USP36, FBXO2, USP31, KDM2B, CBLC, TRIM8, OTUD4, TRIM63, USP32, FBXW5, RNF138, FBXL5, USP43, USP42, TRIM55, FBXL12, RNF135, NHLRC1, MIB2, UCHL1, RNF126, PML, USP11, TRIM11, TRIM24, RNF4, SIAH3, TRIM56, TRIM7, ASB7
Column: 41594_2026_1871_MOESM4_ESM.xlsx-Fig_1a-Fig_1a

Paper: PMC13672050
